Source: Rummagene, which extracts columns of genes from supplementary tables. Genes are given as human symbols even where the study used another organism, and not in the table's order.

Genes (9): CETP NPC1L1 LPL APOB PCSK9 LDLR ANGPTL3 APOC3 HMGCR
Column: mmc2.xlsx-Table_S11-Table_S11_Association_of_genetically_proxied_lipid-lowering_drug_targets_with_risk_of_venous_thromboembolism; mmc2.xlsx-Table_S12-Table_S12_Heterogeneity_and_pleiotropy_tests_of_instrument_effects_drug_targets

Genes (5): CETP LDLR PCSK9 LPL APOB
Column: mmc2.xlsx-Table_S18-Table_S18_Association_between_genetically-predicted_expression_in_whole_blood_or_tissues_of_identified_targets_and_VTE_DVT_PE_in_the_SMR_analysis

Paper: PMC13691490
